Paper: PMC3978842
Source: Rummagene, which extracts columns of genes from supplementary tables. Genes are given as human symbols even where the study used another organism, and not in the table's order.

Column: bcr3586-S8.xlsx-FOTS_core_signature-C15orf39
Caption: Additional file 7. The EF signature was defined by 41 genes (see Additional file **8**)  Additional file 8GO and KEGG results for FOTS/EF core gene signatures. This file provides the gene lists for FOTS and EF core gene signatures, the GO and KEGG results for both core gene signatures  Click here for file
Genes (15): CA9, DLGAP5, FOXM1, GAPDH, MCAM, NSDHL, PFKP, PKMYT1, PNP, SLC2A1, SORT1, TBXA2R, TPI1, TUBB4B, VEGFA

Column: bcr3586-S8.xlsx-EF_core_signature-ADH1B
Genes (40): ADH1C, ADIPOQ, AOC3, AOX1, C6, CFD, CFH, CHRDL1, CIDEA, CIDEC, CILP, CLEC3B, CLU, DPT, EFEMP1, ELN, FGF18, FXYD1, G0S2, GPC3, GPD1, GREM2, GSN, ID4, JAM2, LEP, LIPE, LTBP2, LYVE1, MECOM, MSX1, NT5E, PCOLCE2, PLIN1, SLC7A10, SOD3, SYNE3, TNXB, WNT11, ZFPM2
